Source: Rummagene, which extracts columns of genes from supplementary tables. Genes are given as human symbols even where the study used another organism, and not in the table's order.

Genes (1758): AARS1, AASDHPPT, ABAT, ABCA2, ABCA3, ABCC6, ABCE1, ABCF1, ABHD11, ABHD15, ACACA, ACAT2, ACIN1, ACLY, ACO1, ACO2, ACOT11, ACOT7, ACOT9, ACOX3, ACP1, ACSL6, ACSM1, ACTBL2, ACTN1, ACTN4, ACTR2, ACTR3, ACTR5, ADAM30, ADAMTS16, ADAMTS7, ADAR, ADCK2, ADGRB3, ADH5, ADK, ADRM1, AFF2, AGAP4, AGAP6, AGBL5, AGR2, AHCY, AHNAK, AHNAK2, AHSA1, AIMP1, AIMP2, AKAP1, AKAP10, AKAP12, AKAP5, AKR7A2, ALB, ALDH16A1, ALDH18A1, ALDH1L1, ALDH5A1, ALDH6A1, ALDH9A1, ALDOA, ALDOC, ALMS1, ALPL, ALYREF, AMBP, AMER2, ANKFY1, ANKRD17, ANKRD31, ANKRD33B, ANKRD36C, ANKRD55, ANO3, ANO7, ANP32B, ANP32E, ANXA11, ANXA3, ANXA5, ANXA6, ANXA7, ANXA9, AP1B1, AP1G1, AP1M1, AP1M2, AP2A1, AP2A2, AP2B1, AP2M1, AP2S1, AP3B1, AP3S1, APC, APEH, APEX1, API5, APOB, APRT, ARCN1, ARF4, ARF5, ARF6, ARFGAP1, ARFGAP2, ARHGAP1, ARHGAP20, ARHGAP30, ARHGAP4, ARHGDIA, ARHGEF15, ARHGEF3, ARHGEF5, ARID1B, ARID2, ARID3C, ARID5B, ARL1, ARL3, ARPC1A, ARPC1B, ARPC2, ARPC4, ARRDC1, AS3MT, ASL, ASMTL, ASNS, ASPM, ASS1, ATF7IP2, ATIC, ATOX1, ATP1A1, ATP2A2, ATP5F1A, ATP5F1B, ATP5F1C, ATP5PF, ATP6V1A, ATP6V1B2, ATP6V1C1, ATXN2L, ATXN3, ATXN7, B3GALT2, BAG6, BAP1, BAX, BBS9, BDP1, BEAN1, BIRC6, BIRC7, BLVRA, BLVRB, BMPR2, BMX, BOD1L1, BOLA2, BORCS6, BPNT1, BRD4, BRI3BP, BRINP1, BRWD1, BSN, BUB3, BZW1, BZW2, C10orf71, C1QBP, C2CD4C, C2orf42, C5orf63, C8orf82, C9orf152, CA2, CA4, CABP1, CACHD1, CACNA1A, CACNA1B, CACNA1D, CACNA1E, CACNA1G, CACYBP, CAD, CADPS2, CALD1, CALR, CALU, CAND1, CANX, CAP1, CAPN1, CAPN3, CAPNS1, CAPZA1, CAPZA2, CAPZB, CARD14, CARHSP1, CARM1, CARMIL1, CARMIL3, CATSPER2, CATSPER4, CBR1, CBS, CCAR2, CCDC166, CCDC170, CCDC177, CCDC18, CCDC183, CCDC186, CCDC85A, CCN4, CCNI, CCNT2, CCT2, CCT3, CCT4, CCT5, CCT6A, CCT7, CCT8, CD22, CD44, CDC37, CDC40, CDC42BPA, CDH19, CDK10, CDK12, CDK13, CDK4, CDKN1A, CDV3, CENPE, CEP162, CEP290, CEP350, CEP95, CFP, CGREF1, CHD8, CHN2, CHORDC1, CHRNA4, CHSY3, CIAO1, CIAPIN1, CKMT1A, CKMT2, CLASP1, CLASP2, CLBA1, CLIC1, CLIC4, CLIP1, CLN3, CLNS1A, CLTA, CLTC, CLUH, CMBL, CMPK1, CMYA5, CNGB3, CNOT10, CNOT6, CNTN1, CNTN2, CNTRL, COASY, COG3, COL14A1, COL16A1, COL3A1, COL6A1, COP1, COPA, COPB1, COPB2, COPG1, COPS2, COPS5, CORO1B, CORO1C, CP, CPAP, CPLANE1, CPNE1, CPNE3, CPS1, CPSF2, CR1L, CRABP1, CRABP2, CRACD, CRAMP1, CREB5, CREBBP, CREBZF, CRELD1, CRIP2, CROCC, CS, CSDE1, CSE1L, CSGALNACT1, CSK, CSNK1A1, CSNK1G1, CSNK2B, CSPG4, CSRNP2, CSRNP3, CSRP1, CSTB, CSTF1, CTPS1, CTPS2, CTSB, CTSD, CTSH, CTSZ, CTTN, CTTNBP2NL, CUL1, CUL3, CWC22, CYCS, CYLD, CYRIB, DARS1, DARS2, DBNL, DCAF11, DCAF7, DCD, DCK, DCLK2, DCLK3, DCPH1, DCPS, DCTN1, DCXR, DDB1, DDOST, DDX1, DDX10, DDX17, DDX42, DDX5, DDX52, DDX6, DECR1, DEDD2, DENND2D, DENND3, DENND4A, DEPTOR, DHPS, DHX15, DHX37, DHX9, DIAPH2, DIDO1, DISC1, DLD, DLGAP3, DMXL2, DNAH10, DNAH17, DNAH5, DNAH6, DNAH7, DNAJA1, DNAJB1, DNAJB11, DNAJB13, DNAJB6, DNAJC11, DNHD1, DNM2, DNM3, DNMBP, DNPEP, DNPH1, DPH2, DPM1, DPP3, DPP9, DPYSL2, DSP, DSTN, DTX4, DTYMK, DUS1L, DUS3L, DVL2, DYNC1H1, DYNC1I2, DYRK1A, DYRK3, EAPP, ECH1, ECHS1, ECI1, EEF1A2, EEF1B2, EEF1D, EEF1G, EEF2, EEIG2, EFTUD2, EIF2AK2, EIF2B1, EIF2B5, EIF2S1, EIF2S2, EIF3A, EIF3B, EIF3D, EIF3E, EIF3F, EIF3G, EIF3H, EIF3I, EIF3L, EIF3M, EIF4A1, EIF4A3, EIF4E, EIF4G1, EIF4G2, EIF4H, EIF5, ELAVL1, ELOC, ELP2, EML2, ENO1, ENTREP1, EPM2A, EPM2AIP1, EPPK1, EPRS1, EPSTI1, ERC1, ERCC5, ERCC8, ERH, ERO1A, ERP29, ERP44, ESCO1, ESD, ESRRA, ESYT1, ESYT2, ETF1, ETFA, ETFB, ETNK1, EXO1, EXOC5, EZR, FABP5, FAHD1, FAM120A, FAM151A, FAM167A, FAM171A1, FAM171A2, FAM186B, FAM209B, FAM220A, FARSA, FARSB, FASN, FAT2, FAU, FBP1, FBP2, FBXL7, FBXW4, FBXW7, FCGR2C, FCSK, FDPS, FEN1, FERMT2, FGFR1OP2, FGR, FIZ1, FKBP1A, FKBP1C, FKBP3, FKBP4, FKBP5, FLG, FLG2, FLII, FLNA, FLNB, FN3KRP, FNDC11, FOSL2, FOXM1, FRAS1, FRMPD1, FSCN1, FSTL1, FTH1, FTL, FUBP3, FUT8, FXR1, FXR2, G3BP1, G6PD, GALE, GALK1, GANAB, GAP43, GAPDH, GAPVD1, GARRE1, GARS1, GART, GBE1, GCN1, GDF9, GDI1, GDI2, GFM1, GFPT1, GFUS, GGA2, GGCT, GGN, GHR, GLA, GLI3, GLIS2, GLUL, GMDS, GMFB, GMPPA, GMPPB, GMPS, GOLGA7B, GOLGA8A, GOLGB1, GOLIM4, GOT1, GOT2, GPC6, GPI, GPR149, GPR161, GPR26, GPR37, GPS1, GPT2, GRAMD2B, GRB2, GREB1, GRHL1, GRHL2, GRID2, GRIN2B, GRIN2C, GSN, GSR, GSS, GSTM3, GSTP1, GTF2I, GTF3C1, H2BC1, H4C1, HADHA, HADHB, HAGH, HARS1, HAUS6, HCFC1, HCN3, HDAC1, HDAC2, HDLBP, HEATR5A, HEATR6, HEATR9, HELQ, HERC1, HEXA, HEXB, HIF3A, HINT1, HIRIP3, HIVEP3, HK1, HK2, HLA-A, HMGA2, HNRNPA0, HNRNPA2B1, HNRNPA3, HNRNPAB, HNRNPC, HNRNPD, HNRNPDL, HNRNPF, HNRNPH1, HNRNPH3, HNRNPK, HNRNPL, HNRNPLL, HNRNPM, HNRNPR, HNRNPU, HNRNPUL1, HNRNPUL2, HOXA3, HPRT1, HRC, HRNR, HSD17B10, HSD17B4, HSP90AA1, HSP90AB1, HSP90B1, HSPA2, HSPA4, HSPA5, HSPA6, HSPA8, HSPA9, HSPB1, HSPD1, HSPE1, HSPH1, HTATSF1, HUWE1, HYOU1, IARS1, IARS2, ICE1, ICE2, IDE, IDH1, IDH2, IDH3A, IDI1, IFNAR1, IFT43, IGF1R, IGHMBP2, ILF2, ILF3, ILKAP, IMMT, IMPDH2, INF2, INSR, INTS14, INTS6, IPO4, IPO5, IPO7, IPO9, IQCN, IQGAP1, IQSEC2, IQSEC3, IRF2BP2, IRS2, IRS4, ISG15, ISOC1, IST1, ITGA11, ITGAM, ITIH4, ITIH6, ITM2B, ITPKB, ITPR1, ITPR3, JADE2, JARID2, KARS1, KAT14, KATNAL2, KCNAB3, KCNJ5, KCNQ5, KDELR2, KDM1A, KEAP1, KHDRBS1, KHSRP, KIAA1549L, KIAA1671, KIAA2012, KIF18A, KIF23, KIF26A, KIF27, KIF4B, KIF5B, KIN, KLC1, KLC2, KLF1, KLF4, KLRC3, KMT2E, KNL1, KPNA2, KPNA3, KPNB1, KRT1, KRT10, KRT12, KRT14, KRT16, KRT17, KRT18, KRT19, KRT2, KRT4, KRT5, KRT6A, KRT6B, KRT6C, KRT77, KRT8, KRT9, KYNU, L3MBTL3, LAMP2, LAP3, LARS1, LASP1, LCMT1, LCMT2, LCP1, LDB1, LDB2, LDHA, LDHAL6B, LDLRAD4, LGALS3, LGALS3BP, LHX6, LIMK1, LIMK2, LIPE, LLGL2, LMAN2, LMNA, LMNB1, LMO7, LOX, LRCH4, LRP1B, LRP6, LRPPRC, LRRC1, LRRC41, LRRC47, LRRC53, LRRC59, LRRCC1, LRRFIP2, LRRK1, LRTM3, LSM12, LSM14B, LTA4H, LTF, LUZP1, LXN, LYPLAL1, LYST, MACF1, MAD2L1, MAGEB6B, MAGED2, MAGI1, MAGI2, MAP2, MAP2K2, MAP2K7, MAP3K12, MAP4, MAP4K4, MAP7D3, MAPK1, MAPK3, MAPRE1, MAPT, MARS1, MAT2A, MAT2B, MATR3, MBP, MCCC2, MCM2, MCM3, MCM4, MCM5, MCM6, MCM7, MDH1, MDH2, MDN1, ME1, MED26, MEDAG, MEMO1, MEP1A, MEPCE, MESD, METTL14, MGA, MIER3, MINDY4, MITF, MLST8, MME, MMEL1, MMP28, MNX1, MOCS1, MOCS3, MORC4, MRI1, MROH1, MRPL15, MRPS17, MRPS5, MRPS9, MSH2, MSH5, MT-CO2, MTA1, MTCL1, MTHFD1, MTHFSD, MTMR6, MTREX, MTSS1, MUC19, MVD, MVP, MYBBP1A, MYCT1, MYDGF, MYG1, MYH14, MYH15, MYH16, MYH4, MYH7B, MYH9, MYL6, MYO10, MYO1E, MYO3B, MYO6, MYO9A, MYO9B, MYOF, NAA10, NAA50, NACA, NADSYN1, NAE1, NAGK, NAGLU, NAMPT, NANOS3, NANS, NAP1L1, NARS1, NAT1, NAXE, NBEA, NCBP1, NCOR1, NDST1, NDUFA10, NDUFS1, NEB, NECAB1, NECTIN4, NELFE, NET1, NEU1, NFIC, NFX1, NHLRC2, NIBAN2, NIBAN3, NINL, NIPSNAP1, NIPSNAP3A, NIT2, NKAP, NLRP5, NMD3, NME1, NME2, NOLC1, NOSTRIN, NOTCH2, NPEPPS, NPLOC4, NPM1, NQO1, NR2C2AP, NRBP1, NRDC, NSD2, NSF, NSUN2, NT5C2, NT5DC1, NUBP2, NUCLEOLIN, NUDC, NUDCD1, NUDCD2, NUDT21, NUP210L, NUP37, NUP93, NYNRIN, OBSCN, OCRL, OFD1, OGA, OGDH, OGFOD1, OLA1, OR10W1, OS9, OSBP, OSBP2, OSBPL2, OSBPL5, OSTF1, OTOF, OTOGL, OTUB1, OTUB2, OTUD1, OTUD5, OTUD6B, OTUD7B, OTULINL, P4HA1, P4HA2, P4HB, PA2G4, PAAF1, PABPC4, PABPN1, PAFAH1B1, PAFAH1B2, PAFAH1B3, PAICS, PAK2, PALD1, PALMD, PANK2, PAPOLA, PAPPA2, PAPSS1, PAPSS2, PARK7, PARN, PARP1, PARP2, PARP8, PARPBP, PC, PCBP1, PCBP2, PCDH15, PCDH7, PCDH9, PCDHGA5, PCIF1, PCK2, PCLO, PCMT1, PCNA, PCNX3, PCYT2, PDCD6IP, PDE1A, PDE4DIP, PDHA1, PDIA3, PDIA4, PDIA6, PDLIM5, PDPR, PDXDC1, PDXK, PDZD2, PEBP1, PFAS, PFKFB4, PFKL, PFKM, PFKP, PFN1, PFN2, PGD, PGK1, PGM2, PGM3, PHB1, PHF3, PHGDH, PHIP, PHKB, PHLDB2, PHPT1, PHTF1, PIK3R6, PIP4K2C, PITPNM1, PITPNM3, PITRM1, PIWIL4, PKHD1, PKM, PKN2, PLAA, PLBD2, PLCG1, PLCG2, PLD4, PLEC, PLEKHA5, PLEKHA6, PLEKHH1, PLP1, PLPPR4, PLS1, PMM2, PMPCA, PMS2, PMVK, PNN, PNP, PNPO, POFUT1, POGZ, POLD1, POLDIP2, POLQ, POLR1F, POLR2A, POLR2B, POLR2H, POR, POU2F1, POU3F2, POU3F4, PPA1, PPA2, PPAT, PPCS, PPDPF, PPIA, PPIB, PPIC, PPID, PPIH, PPIL2, PPL, PPM1G, PPM1N, PPME1, PPP1CA, PPP1CC, PPP1R10, PPP1R13B, PPP1R15B, PPP1R3D, PPP1R7, PPP2R1A, PPP4C, PPP5C, PPP6C, PPP6R3, PPRC1, PRC1, PRDX1, PRDX2, PRDX3, PRDX4, PRDX5, PRDX6, PREP, PREX1, PRICKLE3, PRIMA1, PRKAR1A, PRKCI, PRKCSH, PRKDC, PRMT1, PRMT5, PRMT6, PRMT7, PROB1, PROP1, PRORP, PRPF19, PRPF3, PRPF4, PRPF40A, PRPS1, PRR14L, PRR36, PRSS1, PRSS3, PSAT1, PSKH2, PSMA1, PSMA2, PSMA3, PSMA4, PSMA5, PSMA6, PSMB1, PSMB2, PSMB3, PSMB4, PSMB5, PSMC1, PSMC2, PSMC3, PSMC4, PSMC5, PSMC6, PSMD1, PSMD10, PSMD11, PSMD12, PSMD13, PSMD14, PSMD2, PSMD3, PSMD5, PSMD6, PSME1, PSME2, PSMF1, PSMG1, PTBP1, PTBP3, PTCD1, PTGES3, PTMA, PTOV1, PTPA, PTPN1, PTPN11, PTPRF, PUF60, PURA, PWWP2A, PXN, PYCR3, PYGB, QARS1, QTMAN, RAB10, RAB11FIP1, RAB13, RAB14, RAB21, RAB25, RAB2A, RAB35, RAB5C, RAB7A, RAB8A, RABEP1, RABEP2, RABGGTA, RACK1, RAD18, RAD23B, RAD50, RALGAPA2, RALY, RAN, RANBP1, RANGAP1, RAP1GAP, RAPGEF3, RAPGEF6, RARS1, RASGRP1, RBBP4, RBBP6, RBBP7, RBM12, RBM12B, RBM15, RBM15B, RBM42, RBM8A, RCC1, RCC2, RCN2, RCSD1, RDX, RECQL, RELA, REV3L, REXO1, RGS20, RHEB, RHOT2, RIF1, RIN1, RIPK4, RLIM, RNASEH1, RNF114, RNH1, RNPEP, RNPS1, ROBO1, ROBO2, ROCK2, RP1L1, RPA1, RPL10, RPL10A, RPL11, RPL12, RPL13, RPL14, RPL15, RPL17, RPL18, RPL18A, RPL19, RPL21, RPL22, RPL23, RPL23A, RPL24, RPL27, RPL27A, RPL3, RPL31, RPL32, RPL34, RPL35A, RPL4, RPL5, RPL6, RPL7, RPL8, RPL9, RPN1, RPP40, RPS11, RPS12, RPS13, RPS14, RPS15, RPS15A, RPS16, RPS17, RPS18, RPS19, RPS2, RPS20, RPS23, RPS25, RPS27, RPS28, RPS3, RPS3A, RPS5, RPS6, RPS6KB1, RPS7, RPS8, RPS9, RRBP1, RRM1, RSF1, RTBDN, RTCB, RTF2, RTN3, RTRAF, RTTN, RUVBL1, RUVBL2, S100A7, S100A8, S100A9, S1PR1, SACK1H, SAFB, SAMHD1, SAP18, SARS1, SARS2, SART3, SASH1, SAV1, SCEL, SCN2A, SCN5A, SCN8A, SCP2, SCRN1, SCYGR1, SDF2, SDF2L1, SDHA, SDHB, SEC11A, SEC13, SEC16A, SEC22B, SEC23A, SEC23B, SEC24A, SEC24C, SEC31A, SEH1L, SELENBP1, SEPHS1, SEPTIN11, SEPTIN2, SEPTIN4, SEPTIN7, SEPTIN8, SEPTIN9, SERBP1, SERPINB1, SERPINH1, SETD1A, SETD5, SETX, SF3A3, SF3B1, SF3B2, SF3B3, SFN, SFPQ, SFSWAP, SGO2, SGSM1, SH2D2A, SH2D3C, SH3GLB2, SH3RF3, SHMT1, SHMT2, SHOC1, SHPK, SHQ1, SHROOM4, SIN3A, SKIC8, SLC1A5, SLC20A1, SLC22A16, SLC25A3, SLC25A45, SLC27A1, SLC27A4, SLC28A1, SLC35E1, SLC36A4, SLC39A10, SLC45A4, SLC4A10, SLC8B1, SLC9A5, SLF2, SLX4IP, SMC1A, SMC2, SMC4, SMC6, SMG1, SMS, SMTN, SMTNL2, SMU1, SNAP25, SNCAIP, SND1, SNRNP200, SNRNP40, SNRNP70, SNRPA1, SNRPD3, SNURF, SNX12, SNX17, SNX2, SNX27, SNX29, SNX3, SNX6, SOCS5, SOD1, SORD, SOX11, SOX13, SP100, SPAG1, SPANXA1, SPATA6, SPDYE5, SPECC1L, SPEG, SPOCD1, SPPL2C, SPR, SPRYD4, SPSB3, SPTAN1, SPTBN1, SPTBN2, SPTY2D1, SRA1, SRC, SRGAP1, SRGAP3, SRM, SRP14, SRP19, SRP54, SRRM1, SRRM2, SRRT, SRSF1, SRSF3, SRSF4, SRSF6, SRSF7, SRSF9, SSB, SSR4, SSRP1, ST6GAL1, STARD10, STAT1, STAT3, STAU1, STEAP2, STIM2, STIP1, STK38, STMN1, STRAP, STRBP, STRN4, STUB1, STXBP3, SUCLA2, SUPT5H, SYNCRIP, SYNE2, TACC2, TACO1, TAF15, TAF6, TAGLN2, TALDO1, TANC1, TARDBP, TARS1, TARS2, TASOR2, TATDN1, TBC1D10B, TBC1D2B, TBC1D30, TBCB, TBCC, TBKBP1, TBL1XR1, TCHH, TCOF1, TCP1, TDRD15, TDRD5, TDRD9, TENM1, TENM4, TET2, TEX15, TF, TFAP2D, TFEB, TFRC, THAP10, THOP1, THUMPD3, TIA1, TIAL1, TIAM1, TIMELESS, TIMM44, TKT, TKTL2, TLK1, TLK2, TLN1, TM9SF2, TM9SF3, TMED10, TMED2, TMED3, TMED7, TMED9, TMEM131, TMEM139, TMEM200C, TMEM217, TMEM40, TMX1, TNFAIP3, TNPO1, TNPO3, TNRC18, TNRC6A, TNRC6C, TNS1, TOB2, TOLLIP, TOP2A, TPD52L1, TPI1, TPP2, TPR, TPT1, TRAP1, TRIM25, TRIM28, TRIM37, TRIM5, TRIM6, TRIM63, TRMT112, TRNT1, TRPC3, TRPM4, TRPS1, TSEN34, TSFM, TSGA10, TSHZ1, TSPOAP1, TST, TTC14, TTLL12, TTLL6, TTN, TUBA4B, TUBB, TUBB2A, TUBB3, TUBB6, TUBGCP6, TUFM, TULP1, TWF1, TWIST1, TXN, TXNL1, TXNRD1, TYMS, U2AF2, UBA1, UBA2, UBAP1L, UBAP2L, UBE2I, UBE2K, UBE2M, UBE2V1, UBE3A, UBR4, UBXN1, UCHL3, UCHL5, UCK2, UCKL1, UFL1, UGDH, UGGT1, UGP2, ULK2, UNC45A, UNC79, UPF1, UQCRC2, USO1, USP1, USP10, USP11, USP12, USP14, USP15, USP16, USP19, USP20, USP24, USP25, USP28, USP3, USP30, USP31, USP32, USP34, USP36, USP37, USP38, USP4, USP40, USP42, USP46, USP47, USP48, USP5, USP54, USP6, USP7, USP8, USP9X, USP9Y, UTP14A, VARS1, VASP, VBP1, VCL, VCP, VCPIP1, VDAC1, VDAC2, VDAC3, VGLL4, VIM, VPS13A, VPS13B, VPS26A, VPS29, VPS33A, VPS33B, VPS35, VSX1, VWF, WARS1, WDR1, WDR12, WDR33, WDR49, WDR5, WDR77, WDR82, WDTC1, WWC3, XPNPEP1, XPO1, XPOT, XRCC5, XRCC6, YARS1, YBX1, YIPF5, YJU2, YKT6, YTHDC2, YTHDF2, YWHAB, YWHAE, YWHAG, YWHAH, YWHAQ, YWHAZ, ZBTB11, ZBTB4, ZC3H18, ZC3H3, ZC3HAV1, ZFHX2, ZFPM1, ZFR, ZMYM4, ZNF114, ZNF142, ZNF185, ZNF200, ZNF208, ZNF219, ZNF221, ZNF292, ZNF326, ZNF366, ZNF404, ZNF407, ZNF425, ZNF44, ZNF440, ZNF462, ZNF473, ZNF493, ZNF503, ZNF516, ZNF521, ZNF596, ZNF609, ZNF644, ZNF646, ZNF652, ZNF669, ZNF687, ZNF703, ZNF804A, ZNF804B, ZNF823, ZNF836, ZNF853, ZNF90, ZPR1, ZSWIM6, ZZEF1
Column: 44386_2026_92_MOESM6_ESM.xlsx-MaxDIA_Cocktail_PR619-Gene_names

Genes (49): ATXN3, BAP1, CYLD, MINDY4, OTUB1, OTUB2, OTUD1, OTUD5, OTUD6B, OTUD7B, OTULINL, TNFAIP3, UBAP1L, UCHL3, UCHL5, USP1, USP10, USP11, USP12, USP14, USP15, USP16, USP19, USP20, USP24, USP25, USP28, USP3, USP30, USP31, USP32, USP34, USP36, USP37, USP38, USP4, USP40, USP42, USP46, USP47, USP48, USP5, USP54, USP6, USP7, USP8, USP9X, USP9Y, VCPIP1
Column: 44386_2026_92_MOESM6_ESM.xlsx-MaxDIA_Cocktail_PR619_DUBs-Gene_names

Genes (68): ALG13, ATXN3, BAP1, BRCC3, COPS5, COPS6, CYLD, EIF3F, EIF3H, JOSD2, MINDY1, MINDY3, MPND, OTUB1, OTUB2, OTUD1, OTUD4, OTUD5, OTUD6B, OTUD7B, OTULIN, PAN2, PRPF8, PSMD14, PSMD7, STAMBP, UCHL5, USP1, USP10, USP11, USP12, USP13, USP14, USP15, USP16, USP17L17, USP19, USP20, USP22, USP24, USP25, USP28, USP3, USP30, USP31, USP32, USP33, USP34, USP35, USP37, USP38, USP39, USP4, USP40, USP42, USP43, USP45, USP46, USP47, USP5, USP6NL, USP7, USP8, USP9X, VCPIP1, ZC3H12A, ZRANB1, ZUP1
Column: 44386_2026_92_MOESM6_ESM.xlsx-PD_TMT-DUB

Genes (58): ALG13, ATXN3, BAP1, CYLD, JOSD2, MINDY1, MINDY3, OTUB1, OTUB2, OTUD1, OTUD4, OTUD5, OTUD6B, OTUD7B, OTULIN, PAN2, UCHL5, USP1, USP10, USP11, USP12, USP13, USP14, USP15, USP16, USP17L17, USP19, USP20, USP22, USP24, USP25, USP28, USP3, USP30, USP31, USP32, USP33, USP34, USP35, USP37, USP38, USP39, USP4, USP40, USP42, USP43, USP45, USP46, USP47, USP48, USP5, USP6NL, USP7, USP8, USP9X, VCPIP1, ZC3H12A, ZRANB1
Column: 44386_2026_92_MOESM6_ESM.xlsx-PD_TMT_DUBS-Gene_names

Genes (57): ALG13, ATXN3, BAP1, CYLD, JOSD2, MINDY1, MINDY3, OTUB1, OTUB2, OTUD1, OTUD4, OTUD5, OTUD6B, OTUD7B, OTULIN, PAN2, UCHL5, USP1, USP10, USP11, USP12, USP13, USP14, USP15, USP16, USP17L17, USP19, USP20, USP22, USP24, USP25, USP28, USP3, USP30, USP31, USP32, USP33, USP34, USP35, USP37, USP38, USP39, USP4, USP40, USP42, USP43, USP45, USP46, USP47, USP5, USP6NL, USP7, USP8, USP9X, VCPIP1, ZC3H12A, ZRANB1
Column: 44386_2026_92_MOESM6_ESM.xlsx-PD_TMT_DUBS-DUB

Genes (50): ATXN3, BAP1, CYLD, JOSD2, MINDY1, MINDY3, OTUB1, OTUD1, OTUD4, OTUD5, OTUD6B, OTUD7B, OTULIN, UCHL5, USP1, USP10, USP11, USP12, USP13, USP14, USP15, USP16, USP17L17, USP20, USP22, USP24, USP25, USP3, USP30, USP31, USP32, USP33, USP34, USP35, USP37, USP38, USP39, USP4, USP40, USP42, USP43, USP45, USP46, USP48, USP6NL, USP7, USP8, VCPIP1, ZC3H12A, ZRANB1
Column: 44386_2026_92_MOESM6_ESM.xlsx-PD_TMT_DUBS-Ensembl_Gene_ID

Genes (1082): A2M, AAMP, AARS1, ABCA2, ABCB6, ABCE1, ABCF1, ABCF2, ABCF3, ACAA2, ACACA, ACADM, ACAT2, ACBD3, ACLY, ACO2, ACOT13, ACOT7, ACOT9, ACSF3, ACTBL2, ACTG2, ACTN1, ACTN4, ACTR2, ACTR3, ADAR, ADGRG1, ADH5, ADISSP, ADK, ADRM1, ADSS2, AGL, AGO3, AHCY, AHCYL1, AHNAK, AHSA1, AIFM1, AIMP2, AIP, AK6, AKR1C2, AKT1, ALB, ALDH16A1, ALDH18A1, ALDH7A1, ALDH9A1, ALDOA, ALKBH2, ANKFY1, ANKRD28, ANKRD50, ANP32B, ANXA6, AP1B1, AP1G1, AP1M1, AP1M2, AP1S1, AP2A1, AP2M1, AP2S1, AP3B1, AP3D1, AP3M1, AP4S1, APAF1, APEH, APEX1, APRT, ARCN1, ARF4, ARF5, ARF6, ARHGAP35, ARHGDIA, ARHGEF5, ARL1, ARL2, ARL3, ARPC1A, ARPC1B, ARPC2, ARPC3, ARPC4, ASB3, ASCC3, ASNS, ASPM, ASS1, ATG101, ATG3, ATG7, ATIC, ATP5F1A, ATP6V1A, ATP6V1B2, BANF1, BAP1, BCCIP, BLVRA, BLVRB, BOLA1, BOLA2, BPNT1, BRIP1, BRIX1, BUB3, C11orf98, C1QBP, CACYBP, CAD, CALR, CAND1, CAP1, CAP2, CAPN1, CAPZA1, CAPZA2, CAPZB, CARM1, CARS1, CASP6, CBR1, CBS, CCAR2, CCDC25, CCT2, CCT3, CCT4, CCT5, CCT6A, CCT6B, CCT7, CCT8, CDC42, CDC73, CDHR2, CDK5, CELSR3, CFL1, CHD1, CHD4, CHEK2, CHORDC1, CKMT1A, CLIC1, CLK3, CLPX, CLTC, CLUH, CMBL, CMPK1, CMTR1, CNDP2, CNTNAP4, COG7, COLGALT1, COMMD4, COMT, COPA, COPB1, COPB2, COPG1, COPS5, CORO1A, CORO1B, CPNE1, CPNE3, CPSF1, CPSF3, CPSF7, CRABP2, CRIP3, CSDE1, CSE1L, CSK, CSNK1A1, CSRP1, CTBP2, CTPS1, CTPS2, CTSD, CUL1, CUL2, CUL3, CUL4A, CUL4B, CUL5, CUX1, CWF19L1, CYCS, CYFIP1, D2HGDH, DARS1, DARS2, DCAF1, DCAF11, DCAF5, DCAF7, DCAF8, DCPH1, DCTD, DCTN4, DCXR, DDB1, DDB2, DDX1, DDX18, DDX21, DDX23, DDX31, DDX39A, DDX39B, DDX3X, DDX46, DDX5, DDX55, DDX6, DERL1, DHFR, DHTKD1, DHX15, DHX16, DHX29, DHX30, DHX36, DHX38, DHX40, DHX57, DHX9, DIMT1, DIS3, DLAT, DLD, DNAJA1, DNAJA2, DNAJC10, DNAJC13, DNM2, DNMT1, DNPEP, DPH1, DPH5, DPP9, DPYSL2, DRG1, DRG2, DSP, DST, DSTN, DUS2, DUSP15, DYM, DYNC1H1, DYNC1I2, DYNC1LI2, DYNLRB1, DYNLT1, ECH1, ECPAS, EDC4, EED, EEF1A2, EEF1B2, EEF1D, EEF1G, EEF2, EFL1, EFTUD2, EHBP1L1, EIF2A, EIF2AK2, EIF2B5, EIF2S1, EIF2S3, EIF3A, EIF3B, EIF3D, EIF3G, EIF3H, EIF3I, EIF3J, EIF3L, EIF3M, EIF4A1, EIF4A2, EIF4A3, EIF4G1, EIF5A, EIF5B, EIF6, EIPR1, ELAC2, ELP1, ELP3, EMG1, EML6, ENO1, ENO3, ENPP3, EPB41L5, EPPK1, EPRS1, ERP29, ESD, ESRP1, ETF1, ETFA, EXOSC4, EZH2, EZR, FAH, FAHD1, FANCI, FARS2, FARSB, FASN, FBL, FBP1, FBP2, FBXO22, FCSK, FECH, FERMT2, FGF14, FHL3, FKBP4, FLAD1, FLII, FLNA, FLNB, FRMD6, FSCN1, FTO, FXR1, G6PD, GANAB, GAPDH, GARS1, GART, GBE1, GCDH, GCLC, GCN1, GDI1, GDI2, GEMIN4, GEMIN5, GET3, GET4, GFM1, GFPT1, GGCT, GLB1, GLOD4, GLUD1, GMDS, GMPPB, GMPS, GNB1L, GNB2, GNPNAT1, GOT1, GPATCH8, GPI, GREB1, GRK2, GRWD1, GSPT2, GSR, GSS, GSTO1, GTF3C1, GTF3C3, GTF3C4, GTPBP4, GYS1, H1-0, H1-10, H1-5, HADH, HADHA, HAT1, HBS1L, HCFC1, HDLBP, HECTD1, HERC1, HERC2, HIBCH, HINT1, HK1, HMBS, HMCES, HNRNPA0, HNRNPA1, HNRNPA2B1, HNRNPA3, HNRNPAB, HNRNPD, HNRNPK, HNRNPL, HNRNPLL, HNRNPR, HNRNPU, HNRNPUL1, HNRNPUL2, HORMAD1, HPDL, HPRT1, HSD17B10, HSD17B4, HSP90AA1, HSP90AB1, HSP90B1, HSPA14, HSPA4, HSPA4L, HSPA5, HSPA8, HSPA9, HSPB1, HSPD1, HSPH1, HTRA2, HTT, HUWE1, HYOU1, IARS1, IARS2, IDE, IDH2, IDI1, ILF3, ILKAP, IMPDH1, IMPDH2, INPPL1, INTS11, INTS13, IPO4, IQGAP1, ISOC1, ITCH, ITGA11, ITGA2, ITIH2, KARS1, KDELR2, KDM1A, KIF13A, KIF5B, KNTC1, KPNB1, KRT1, KRT10, KRT18, KRT19, KRT2, KRT8, KRT9, KYAT3, KYNU, L2HGDH, LAP3, LARS1, LDHA, LDHAL6B, LETM1, LONP1, LRBA, LRP6, LRRK1, LSM12, LSM2, LTA4H, LYPLAL1, MACF1, MAP2K3, MAP3K6, MAP4, MARS1, MAT2A, MAT2B, MCCC1, MCCC2, MCM2, MCM3, MCM4, MCM5, MCM6, MCM7, MDH1, MDH2, MDN1, ME1, MEAK7, MEMO1, MEPCE, MIF, MLF2, MLH1, MOV10, MRE11, MRPL13, MRPL19, MRPL20, MRPL21, MRPL24, MRPL3, MRPL39, MRPL45, MRPS30, MSH2, MSH3, MSH6, MSRA, MTA2, MTHFD1, MTHFD1L, MTOR, MTREX, MVD, MVK, MYCBP2, MYDGF, MYG1, MYH10, MYH14, MYH9, MYO1C, MYO1D, MYO5C, MYOF, NAA10, NAA30, NAA50, NACA, NADK2, NADSYN1, NAMPT, NANS, NAP1L1, NARS1, NARS2, NAT1, NAT10, NBEAL2, NCAPG2, NCKAP1, NCKAP1L, NEDD8, NEMF, NF1, NFS1, NHLRC2, NIF3L1, NIT2, NKIRAS2, NLE1, NMD3, NME2, NOL6, NONO, NOP2, NPEPL1, NPEPPS, NPLOC4, NPM1, NQO1, NRAS, NRDC, NSUN2, NT5C2, NT5DC1, NUB1, NUBP1, NUCLEOLIN, NUDCD1, NUP188, NUP205, NUP37, NUP43, NUP93, NUTF2, OCRL, OGDH, OGFOD1, OLA1, OPLAH, OR7A17, OSBP, OSBPL9, OTUB1, OTUB2, OTUD4, OTUD6B, OTUD7B, OXSR1, P4HB, PA2G4, PAAF1, PABPC1, PABPC4, PAFAH1B1, PAFAH1B2, PAFAH1B3, PAICS, PAN2, PANK4, PAPSS1, PAPSS2, PARG, PARN, PARP1, PC, PCBP1, PCBP2, PCID2, PCNA, PDCD2, PDCD6IP, PDE12, PDE6D, PDHA1, PDHB, PDIA4, PDPR, PDXK, PEBP1, PFAS, PFKL, PFKM, PFKP, PFN1, PFN2, PGD, PGK1, PGM2, PGM3, PHGDH, PIK3C2A, PIK3C3, PIK3R4, PKM, PKN1, PLAA, PLCB3, PLCG1, PLEC, PLOD3, PMPCA, PMPCB, PNP, PNPT1, POLD1, POLDIP2, POLE, POLR1C, POLR2A, POLR2B, POLR2H, POLR3A, POLR3B, POP1, PPA1, PPAT, PPIA, PPIB, PPIC, PPID, PPM1A, PPM1E, PPME1, PPP1CA, PPP1R3D, PPP2R1A, PPP2R2A, PPP4C, PPP5C, PPWD1, PRDX1, PRDX2, PRDX3, PRDX4, PRDX6, PREP, PREX1, PRKAB1, PRKACA, PRKCD, PRKCI, PRKDC, PRMT1, PRMT3, PRMT5, PRMT6, PRPF19, PRPF4, PRPF8, PRPSAP2, PRSS1, PSAT1, PSMA1, PSMA2, PSMA3, PSMA4, PSMA5, PSMA6, PSMA7, PSMB1, PSMB2, PSMB3, PSMB4, PSMB5, PSMC2, PSMC4, PSMC5, PSMC6, PSMD1, PSMD14, PSMD2, PSMD3, PSME1, PSMF1, PSMG1, PSMG3, PTBP1, PTGES3, PTGR1, PTGR2, PTPN11, PTPN13, PTPN2, PTPRF, PUS1, PYCR3, PYGB, QARS1, QNG1, RAB10, RAB14, RAB1A, RAB1B, RAB21, RAB22A, RAB24, RAB25, RAB2A, RAB33B, RAB5A, RAB5B, RAB5C, RAB6A, RAB7A, RAB8A, RABGGTA, RABL6, RAC1, RACK1, RAD23B, RAD50, RAN, RANBP2, RARS1, RASA1, RBBP4, RBBP5, RBBP7, RBBP9, RBM39, RBMX, RCC1, RCC2, RDX, RECQL, REL, RELA, RHEB, RNF213, RNGTT, RNH1, RNPEP, RO60, RPA1, RPA2, RPL10, RPL10A, RPL11, RPL12, RPL13, RPL13A, RPL14, RPL15, RPL17, RPL18, RPL18A, RPL19, RPL21, RPL22, RPL23, RPL23A, RPL24, RPL26, RPL27, RPL27A, RPL28, RPL29, RPL3, RPL30, RPL31, RPL32, RPL35A, RPL36, RPL36AL, RPL37A, RPL38, RPL4, RPL5, RPL6, RPL7, RPL7A, RPL8, RPL9, RPP30, RPP40, RPS10, RPS11, RPS12, RPS13, RPS14, RPS15A, RPS16, RPS18, RPS2, RPS20, RPS23, RPS24, RPS27, RPS27A, RPS27L, RPS28, RPS3, RPS3A, RPS4X, RPS6, RPS7, RPS8, RPS9, RPTOR, RRM1, RRM2, RRP12, RSL1D1, RTCB, RUVBL1, RUVBL2, S100A11, SACS, SAE1, SARS1, SARS2, SART3, SBDS, SCAMP3, SCAND3, SDHA, SEC13, SEC23A, SEC23B, SEC23IP, SEC24A, SEC24B, SEC24C, SEC31A, SEH1L, SELENBP1, SEPTIN11, SEPTIN2, SEPTIN7, SEPTIN9, SERPINB1, SERPINB6, SERPINH1, SETD3, SF3B1, SF3B3, SHMT1, SKIC2, SLC1A5, SLC2A1, SLC3A2, SLC4A1AP, SLC7A5, SMC2, SMC4, SMCHD1, SMS, SMU1, SMYD5, SND1, SNRNP200, SNRPB, SNRPD3, SNRPE, SORD, SORL1, SPRYD4, SPTBN1, SRM, SRP14, SRP9, SRSF1, SRSF11, SRSF4, SSB, SSBP1, SSRP1, STARD10, STAT1, STAT3, STIP1, STRAP, STRN3, SUCLA2, SUCLG1, SUPT16H, SUPT5H, SUPV3L1, SURF4, SYNCRIP, SYNJ1, TACO1, TACR1, TAF2, TALDO1, TARDBP, TARS1, TBL1XR1, TCP1, TEX261, TFRC, TGS1, THAP12, THNSL1, THOC2, THOC3, THUMPD3, TIGAR, TIMM44, TK1, TKT, TOP2A, TPI1, TPP2, TRAF2, TRAP1, TRIM16, TRIM25, TRIM28, TRIP13, TRIR, TRMT1, TRMT1L, TRNT1, TSFM, TSR1, TTC27, TTC39A, TTLL12, TUBA1A, TUBA1B, TUBB, TUBB4B, TUBB6, TUFM, TWF1, TXNIP, TXNL1, TXNRD1, TYMS, UBA1, UBE2N, UBE2O, UBE2V1, UBE3A, UBE3C, UBE4A, UBR2, UBR4, UBR5, UCHL3, UCHL5, UFD1, UFM1, UGDH, UGGT1, UGP2, UPF1, URGCP, USP10, USP11, USP12, USP13, USP14, USP15, USP16, USP19, USP22, USP24, USP25, USP28, USP3, USP32, USP34, USP35, USP38, USP4, USP40, USP43, USP45, USP46, USP47, USP48, USP5, USP7, USP8, USP9X, VARS1, VASP, VAV2, VCP, VCPIP1, VDAC1, VPS11, VPS16, VPS26A, VPS29, VPS33B, VPS45, VPS8, VWA3A, WARS1, WASHC4, WASHC5, WDHD1, WDR1, WDR11, WDR12, WDR37, WDR4, WDR44, WDR5, WDR59, WDR6, WDR70, WDR77, WRNIP1, XPNPEP1, XPO1, XPO5, XPOT, XRCC5, XRCC6, XRN1, YARS1, YKT6, YTHDF3, YWHAE, YWHAG, YWHAH, YWHAQ, YWHAZ, ZC3HC1, ZNF488, ZUP1, ZWILCH, ZZEF1
Column: 44386_2026_92_MOESM7_ESM.xlsx-AGILENT_BRAVO_ABPP_PG-Genes

Genes (39): BAP1, OTUB1, OTUB2, OTUD4, OTUD6B, OTUD7B, PAN2, UCHL3, UCHL5, USP10, USP11, USP12, USP13, USP14, USP15, USP16, USP19, USP22, USP24, USP25, USP28, USP3, USP32, USP34, USP35, USP38, USP4, USP40, USP43, USP45, USP46, USP47, USP48, USP5, USP7, USP8, USP9X, VCPIP1, ZUP1
Column: 44386_2026_92_MOESM7_ESM.xlsx-AGILENT_BRAVO_ABPP_DUBS-Genes

Paper: PMC13710844 (part 4 of 5)
